Paper: PMC3964250
Gene lists read by software from the paper's tables and supplementary files (Rummagene). Names were converted to human gene symbols, whatever the organism studied; row order is not kept.

Column: 13205_2013_Article_141.nxml--Death_receptors
Caption: apoptosis can be started through the stimulation of death receptors which incorporate Fas, TNFRα, DR**3**  Death receptors, their common names and their interaction moleculeTNFR1FASDR3DR4DR5DR6TNFBR
Genes (6): TNFRSF10B, TNFRSF1B, TNFRSF1A, TNFRSF21, FAS, TNFRSF25
